Source: Rummagene, which extracts columns of genes from supplementary tables. Genes are given as human symbols even where the study used another organism, and not in the table's order.

Genes (257): PDE3A TCP11L1 FLYWCH1 GUCY2C BEND7 PLTP GLIPR1L1 SLC8A2 GPX5 CTRC CTSK MAP3K5 GTF2F1 GINS3 KREMEN2 CENPB PRELID3A AHSG CLCN2 CAMK4 ING2 PRELID3B PLA2G4B EOMES EMP3 LYZ MOGAT1 KDM4C CACNG2 CSNK1E CDC42BPA CTSS FUT2 FMO5 SLC8A1 PAK1 DEFA6 ASH1L BAAT MAPK1 PTK2B R3HDML G6PC2 HPN CCN1 FMO4 CLCNKB GLIPR1L2 TMEM242 GZMH EMP2 AVP RIPK4 NDUFS7 PIK3R4 CLCNKA LPA AZU1 CDS2 ADAM12 ING3 PEMT CAMKK2 KNG1 DGAT2 OAZ3 TMCO4 CYBRD1 DEFA3 BPIFB1 CETP DEFA5 CLDN22 MPZ MAP3K10 TCERG1L CDK8 MASP1 HMGN4 DMPK CSNK1G2 SPPL3 PRSS21 RFX3 ADAMTS14 CLK2 IFNG PRSS33 PRSS38 HTRA1 PCYT1A MAP4K3 DLL4 PAK2 CLDN9 PRKACB RALGAPA2 UBR3 CLDN1 PLA2G4C POLR2I MCU MAP2K2 PDE7B RSPH3 SLC24A3 CAMK2G GLDC GZMM SLPI NDUFAF4 PLPPR3 RASA2 TWSG1 RRAGD PINX1 CTSZ FCER1G FARSB JMJD4 LIMK2 OAZ1 OXA1L POLR2E BAHD1 CLDN6 KDM2B JARID2 ARHGAP5 MAK PLPP4 RRAGA NTPCR GRK5 FSHB TPX2 GLB1L PRKD1 GSK3A CRABP2 DYRK2 GYG2 PDGFB ZMYND8 GPC1 CBFA2T2 VPS13A ADAM29 ECE1 LARGE1 TYSND1 MAP3K4 PLPP2 NDUFA5 TYW2 CPT1A PDE2A CMA1 PRKX THOP1 HRG CLDN20 PSMA6 GPX4 ECEL1 PI3 ANKRD27 PDPK1 SPPL2B OXT PSMB4 WFDC6 SLC44A5 PDE8B RIN2 CD79A ADAM33 COQ8A MST1 PSMB5 ELANE GOLPH3L PKIG GLB1 EPPIN PLG SLC24A2 IL1RAP PLPPR1 PRKCQ MAP2K4 FUT1 GZMB GPX6 PPP1R3B PIK3IP1 BPI MOGAT2 MAP3K13 MKNK2 RFX2 CSTB RAP1GAP BPIFB4 MRPL21 CSNK2A2 SRBD1 PRTN3 JADE1 CTSG B4GALT5 PLAU PDE9A BAZ1A CELA2B LARGE2 KDM4B CFD CLDN16 CLCN7 FETUB CLDN18 ANAPC13 RFX5 B4GALT3 PLPP6 TIGD7 MAP3K7 AKT2 TEKT5 DYRK1B JMJD1C PMP22 DAPK3 ADAM15 ARHGAP35 COQ8B DEFA4 KMT2B HMGCL UBR4 DOHH BPIFB3 CLDN5 DTD2 LBP CSNK2A1 F11 CIT KLKB1 PLK5 PXN NOS1 CDK5R2 BCL7A MOB4 GPCPD1
Column: 1471-2164-11-84-S1.XLS-Sheet1-Additional_File_1_Prioritized_435_positional_candidates_by_Wv_HRC_methods
Caption: dense clustering neighborhood compared to essential genes and have an average clustering coefficient of 0.0**1**  Additional file 1Prioritized 435 positional candidates by Wv + HRC methods. The file contains the list of the 435 ranked positional candidates with their clustering coefficients  Click here for file

Genes (19): HHEX KCNJ11 MTNR1B ADAMTS9 NOTCH2 CAMK1D PPARG TCF7L2 CDKL1 HDAC2 CDKN2B CDKN2A IGF2BP2 TSPAN8 KCNQ1 LGR5 SLC30A8 CDC123 HNF1B
Column: 1471-2164-11-84.nxml--Gene
Caption: found that our method identified 6 disease genes compared to 7 by GeneWanderer (Table **3**)  Comparison with GeneWanderer (Random walk) methodADAMTS9NOTCH2HNF1BPPARGKCNQ1CDKL1CAMK1DIGF2BP2LGR5CDKN2BCDKN2AHHEXTSPAN8TCF7L2CDC123MTNR1BSLC30A8HDAC2KCNJ11

Paper: PMC2824729
